Paper: PMC9623453
Gene lists read by software from the paper's tables and supplementary files (Rummagene). Names were converted to human gene symbols, whatever the organism studied; row order is not kept.

Column: mmc4.xlsx-S4_baseline_ISG_expression_sex-gene_name
Caption: Methods for details; mediation diagram in Figure S5, full list of tested mediators in **Table S5**  Table S5. Mediation analysisThis table includes the full results of the mediation analysis for all mediator-outcome relationships tested
Genes (354): ABLIM3, ABTB2, ACSL1, ADAMDEC1, ADAR, ADM, AHNAK2, AIM2, AKT3, ALDH1A1, AMPH, ANGPTL1, ANKFY1, ANKRD22, ANXA2R, APOBEC3A, APOL1, APOL2, APOL6, AQP9, ARG2, ARHGEF3, ATF3, ATP10D, B2M, B4GALT5, BAG1, BATF2, BCL2L14, BCL3, BLVRA, BMAL1, BST2, BTN3A3, BUB1, C1S, C4orf33, CASP7, CCDC92, CCL19, CCL2, CCL4, CCL5, CCL8, CCNA1, CCND3, CCR1, CD163, CD274, CD38, CD69, CD74, CD80, CD9, CDK17, CDKN1A, CEBPD, CES1, CFB, CGAS, CHMP5, CLEC2B, CLEC4D, CLEC4E, CMTR1, COMMD3, COXFA4L3, CPT1A, CREB3L3, CRP, CRY1, CSRNP1, CTCFL, CX3CL1, CXCL10, CXCL11, CXCL9, CYP1B1, CYTH1, DCP1A, DDIT4, DDX3X, DEFB1, DEPP1, DHX58, DTX3L, DUSP5, DYNLT1, EHD4, EIF2AK2, EIF3L, ELF1, ENPP1, EPAS1, EPSTI1, ERLIN1, ETV6, ETV7, EXT1, FAM241A, FBXO6, FCGR1A, FFAR2, FKBP5, FNDC3B, FNDC4, FUT4, FZD5, G6PC1, GAK, GALNT2, GBA3, GBP1, GBP2, GBP3, GBP4, GBP5, GCA, GCH1, GEM, GJA4, GK, GLIPR2, GLRX, GMPR, GPAT3, GPX2, GTPBP1, GTPBP2, GZMB, HEG1, HELZ2, HERC6, HES4, HESX1, HK2, HLA-C, HLA-E, HLA-F, HLA-G, HPSE, HSH2D, IDO1, IFI16, IFI27, IFI30, IFI35, IFI44, IFI44L, IFI6, IFIH1, IFIT1, IFIT2, IFIT3, IFIT5, IFITM1, IFITM2, IFITM3, IFNGR1, IFNLR1, IGFBP2, IL15, IL15RA, IL17RB, IL1R1, IL1RN, IL6ST, IMPA2, IRF1, IRF2, IRF7, IRF9, ISG15, ISG20, JADE2, JAK2, JUNB, KIAA0040, KRT1, LAMP3, LAP3, LEPR, LGALS3, LGALS9, LGMN, LIPA, LMO2, LRG1, LY6E, MAB21L2, MAFB, MAFF, MAP3K14, MAP3K5, MARCKS, MASTL, MAX, MCL1, MCOLN2, MCUB, MICB, MKX, MS4A4A, MSR1, MT1F, MT1G, MT1H, MT1M, MT1X, MTHFD2L, MVB12B, MX1, MX2, MYD88, MYOF, NAMPT, NAPA, NCF1, NCOA3, NDC80, NEURL3, NFIL3, NMI, NOD2, NPAS2, NRN1, NUP50, OAS2, OASL, ODC1, OGFR, OPTN, P2RY6, PADI2, PARP12, PDGFRL, PDK1, PFKFB3, PHF11, PI4K2B, PIM3, PLAAT4, PLEKHA4, PLIN2, PLSCR1, PMAIP1, PML, PMM2, PNPT1, PNRC1, PPM1K, PRAME, PRKD2, PSMB8, PSMB9, PTMA, PUS1, PXK, RAB27A, RASSF4, RBM25, RETREG1, RGS1, RIGI, RIPK2, RNASE4, RNF114, RNF19B, RNF213, RNF24, RPL22, RSAD2, RTCB, RTP4, S100A8, SAA1, SAMD4A, SAMHD1, SCARB2, SCO2, SECTM1, SERPINB9, SERPINE1, SERPING1, SIRPA, SLC15A3, SLC16A1, SLC1A1, SLC25A28, SLC25A30, SLFN5, SMAD3, SNN, SOCS1, SOCS2, SP110, SPATS2L, SPSB1, SPTLC2, SSBP3, ST3GAL4, STAP1, STARD5, STAT1, STAT2, STEAP4, SUN2, TAGAP, TAP1, TAP2, TBX3, TCF7L2, TDRD7, TENT5A, TENT5C, TFEC, THBD, TIMP1, TLK2, TLR3, TLR7, TMEM140, TMEM255A, TMEM268, TMEM51, TNFAIP3, TNFAIP6, TNFRSF10A, TNFSF10, TNFSF13B, TRAFD1, TREX1, TRIM14, TRIM21, TRIM25, TRIM34, TRIM38, TRIM5, TXNIP, TYMP, UBE2L6, ULK4, UNC93B1, UPP2, USP18, VAMP5, VEGFC, VMP1, WARS1, WHAMM, XAF1, YBX3, ZBP1, ZNF385B
